Paper: PMC12896537
Gene lists read by software from the paper's tables and supplementary files (Rummagene). Names were converted to human gene symbols, whatever the organism studied; row order is not kept.

Column: animals-16-00422.nxml-Table_2-Gene_Name
Genes (10): PLOD2 MPEG1 OAS3 GALNT5 CSRP1 MLC1 TFPI2 FTL SLC40A1 NOTCH3
